Paper: PMC4791767
Source: Rummagene, which extracts columns of genes from supplementary tables. Genes are given as human symbols even where the study used another organism, and not in the table's order.

Column: 13065_2016_158_MOESM1_ESM.docx-1-Unnamed_1
Genes (12): BBS9, C12orf57, C2, C3, C4A, C5, C6, C7, C9, PLAC8, SUPT20H, TBL1XR1

Column: 13065_2016_158_MOESM1_ESM.docx-1-3b_A
Genes (13): BBS9, C12orf57, C2, C3, C4A, C5, C6, C7, C9, NUCLEOLIN, PLAC8, SUPT20H, TBL1XR1

Column: 13065_2016_158_MOESM1_ESM.docx-2-Atom_1
Genes (13): BBS9, C12orf57, C2, C3, C4A, C5, C6, C7, C9, PLAC8, PSMD1, SUPT20H, TBL1XR1

Column: 13065_2016_158_MOESM1_ESM.docx-2-Atom_2
Genes (10): BBS9, C2, C3, C4A, C5, C7, PLAC8, PSMD1, SUPT20H, TBL1XR1

Column: 13065_2016_158_MOESM1_ESM.docx-2-Atom_4
Genes (13): BBS9, C12orf57, C2, C3, C4A, C5, C6, C7, C9, NUCLEOLIN, PLAC8, PSMD1, SUPT20H
